Paper: PMC9424524
Source: Rummagene, which extracts columns of genes from supplementary tables. Genes are given as human symbols even where the study used another organism, and not in the table's order.

Column: mmc1.docx-1-Gene_symbol
Caption: Supplementary material
Genes (25): CRISPLD2, TPST1, NMB, CERS4, CTNNA2, RALGDS, MYO7B, BICDL2, MARCKSL1, SLC26A5, ZNF527, PLD6, TAX1BP3, FAM227B, C10orf105, SLFN13, CHSY3, ZWINT, RNF44, DGCR2, HEATR9, PXDN, SCRG1, DDB2, TNNT1
